Paper: PMC5585148
Source: Rummagene, which extracts columns of genes from supplementary tables. Genes are given as human symbols even where the study used another organism, and not in the table's order.

Column: fimmu-08-01074.nxml--Mediator
Caption: single mediators were analyzed in supernatants after the activation period of 48 h. Table **2**  Change of different immune mediators in response to Candida albicans in patients and controlsInterleukinsIL-1AIL-1BIL-2IL-3IL-4IL-5IL-6IL-7IL-10IL-12p40IL-12p70IL-15IL-17AIL-18IL-22aIL-23Growth factorsBDNFCSF2VEGFAChemokinesCCL2CCL3CCL4CCL5CCL11CXCL8Immunomodulatory cytokinesINFgLTATNFAdhesion moleculesICAM1VCAM1Matrix metalloproteasesMMP3MMP9Coagulation factorsC3F7FGAvWFSerum proteinsB2MFTLHPTraditional markersCRPOthersGCSERPINA1IL1RNKITLTIMP1TNFRSF1B
Genes (38): B2M, BDNF, C3, CCL11, CCL2, CCL3, CCL4, CCL5, CRP, CSF2, CXCL8, F7, FGA, FTL, GC, HP, ICAM1, IL10, IL15, IL17A, IL18, IL1A, IL1RN, IL2, IL3, IL4, IL5, IL6, IL7, LTA, MMP3, MMP9, SERPINA1, TIMP1, TNF, TNFRSF1B, VCAM1, VEGFA
